Paper: PMC11209357
Source: Rummagene, which extracts columns of genes from supplementary tables. Genes are given as human symbols even where the study used another organism, and not in the table's order.

Column: viruses-16-00961.nxml-Table_1-Formulation
Genes (9): F8, F11, F12, ATP5PF, F2, F9, F10, F3, F7
